Source: Rummagene, which extracts columns of genes from supplementary tables. Genes are given as human symbols even where the study used another organism, and not in the table's order.

Genes (721): ABCA4, ABCD2, ABCD3, ABCG1, ACAN, ACP6, ACSL1, ACTB, ADAM19, ADAM30, ADAMTSL3, ADAP1, ADARB2, ADCY5, ADIPOR2, ADRA1B, AFMID, AGL, AGPAT3, AHCYL1, AHRR, AIMP2, AKNAD1, ALG14, ALK, ALX3, AMIGO1, AMPD1, AMPD2, AMY1A, AMY1B, AMY1C, AMY2A, AMY2B, AMZ1, ANKIB1, ANKRD12, ANKRD33B, ANKRD34A, ANKRD34C, ANKRD35, ANKRD37, ANKS3, ANO1, ANTXR1, AP4B1, APAF1, ARHGAP12, ARHGAP22, ARHGAP29, ARID1A, ASAP2, ASCL1, ATP1A1, ATP5PB, ATP6AP1, ATP6V1G3, ATP8B2, ATXN7L2, AUTS2, AVP, BACH2, BCAR3, BCAS2, BCAS3, BCL2L15, BCL9, BMPER, BNIP3, BOC, BOLA1, BRAT1, C1orf162, CABYR, CACNA1C, CACNA1D, CACNA1G, CACNB1, CALCR, CALY, CAMK2B, CAMK4, CAPZA1, CARD11, CASP3, CASP8, CASQ2, CBFA2T3, CBLC, CBS, CBX1, CCDC110, CCDC18, CCDC7, CCDC85A, CCDC91, CCNB2, CCND1, CCNJL, CCZ1, CD101, CD160, CD2, CD53, CD58, CDC14A, CDK17, CDK5RAP3, CDK6, CDKN2AIP, CELSR2, CEPT1, CFAP276, CFAP90, CFAP96, CFLAR, CHD1L, CHI3L2, CHIA, CHLSN, CHRDL1, CHST10, CHST11, CLCC1, CLCN3, CLDN17, CLDN24, CLEC2A, CLIP4, CLPTM1, CLSTN2, CMTM4, CNN3, CNTNAP2, COL11A1, COL15A1, COL2A1, COL4A2, COL4A5, COMP, COMTD1, COX19, CPAMD8, CPE, CPLX2, CPXM1, CRB3, CRCT1, CRHR1, CRTC3, CRYL1, CSDE1, CSF1, CSMD2, CSNK1A1, CTTNBP2NL, CWH43, CXCL12, CYB561D1, CYGB, CYP2W1, CYP51A1, CYTH3, DAB1, DAGLB, DBT, DCLRE1B, DCTD, DDIT4L, DDX20, DDX21, DDX52, DEAF1, DENND1A, DENND1B, DENND2C, DENND2D, DIAPH3, DIPK1A, DLGAP3, DLL3, DNAH1, DNAH6, DNAI7, DNTTIP2, DOCK4, DPH5, DPY19L2, DPYD, DR1, DRAM2, DSCAML1, DYNC2I1, DZIP1, EDNRA, EEF2, EEIG2, EGFLAM, EGFR, EHD3, EIF2AK1, EIF2AK2, EIF3B, ELAPOR1, ELFN1, ENOX1, ENPP6, EOMES, EPB41L4B, EPC1, EPCAM, EPS8, EPS8L3, ERBB2, ERBB4, ERCC8, ESRRB, ESYT2, EVC, EVI5, EXTL2, EYS, F3, FADS2, FADS6, FAM133B, FAM163A, FAM20A, FAM20C, FAR2, FBLN1, FBXL18, FCGR1A, FGF19, FGF4, FGFR1, FIGN, FKBP10, FLACC1, FLI1, FMNL1, FMO5, FNBP1L, FNDC7, FOXC1, FOXI3, FOXK1, FOXN3, FRMD8, FRRS1, FSCN1, FSTL4, GABBR2, GADL1, GALNT14, GAMT, GARIN3, GATA5, GATAD1, GCLM, GDAP2, GDF7, GET4, GFI1, GFRA1, GIPC3, GJA3, GJA5, GJA8, GJB2, GJB6, GLIS3, GLMN, GLYR1, GMDS, GNA12, GNAT2, GPHRA, GPHRB, GPM6A, GPR146, GPR61, GPR88, GPSM2, GRB7, GREB1L, GRID1, GRID2, GRID2IP, GRIK5, GRIN1, GRM7, GSTM1, GSTM2, GSTM3, GSTM4, GSTM5, GSX1, GSX2, GUCY1A2, H2AC18, H2AC19, H2AC20, H2AC21, H2BC18, H2BC21, H3C13, H3C14, H3C15, H4C14, H4C15, HAO2, HBM, HCAR1, HCK, HCN4, HELT, HENMT1, HIPK1, HJV, HMGCS2, HOXC10, HS6ST3, HSD3B1, HSD3B2, HSPA12B, IGSF3, IGSF9, IKZF3, IL12RB2, IL1RAP, IMMP2L, ING2, INHBB, INSR, INSYN1, INTS1, IPPK, IQCE, IQSEC1, IRF2, ITGA10, ITGA11, ITGB1, JAKMIP1, JUP, KANK4, KCMF1, KCNA10, KCNA2, KCNA3, KCNC4, KCND3, KCNH1, KCNMA1, KCNQ2, KCNQ3, KDELR2, KIAA1755, KIF5B, KIF5C, KIRREL1, KNTC1, KRAS, KRIT1, KRT222, KRT27, LANCL2, LFNG, LHX5, LIX1L, LRIF1, LRIG2, LRP1B, LRP2BP, LRRC34, LRRC39, LRRD1, LRRFIP1, LRRN3, LTO1, LUC7L3, LY6H, MAB21L3, MAD1L1, MAF, MAFK, MAGI3, MAN1A2, MARK2, MECOM, MED12L, MED15, MEF2C, MFAP3L, MICALL2, MIEN1, MKX, MMD2, MME, MMP17, MN1, MOV10, MPHOSPH8, MPPED2, MRGPRE, MRPL32, MSH2, MTF2, MTHFS, MUSK, MYBPHL, MYEF2, NAALADL2, NBPF10, NBPF11, NBPF15, NBPF4, NBPF6, NBPF9, NCAM1, NCAPG2, NDRG4, NELL2, NFE2, NGF, NGFR, NHLH2, NIPAL4, NKAIN3, NKX2-1, NOTCH2, NPHP4, NPR3, NPSR1, NRAS, NRCAM, NRG1, NT5DC3, NTNG1, NTNG2, NTRK3, NUDT1, NUDT17, NXT2, OCM, ODAD2, OLFM3, OLFML3, OR13G1, OSBPL1A, OSBPL5, OVGP1, PALLD, PALMD, PAPOLB, PAPPA, PAQR9, PARD3B, PBX1, PCP4L1, PDE3A, PDE4D, PDE4DIP, PDGFA, PDGFD, PDLIM3, PDZK1, PEX1, PEX11B, PHAF1, PHF21B, PHGDH, PHTF1, PIAS3, PLEKHA5, PLXNA3, PLXNA4, PMS2, PODN, POLR3C, POLR3GL, POU3F2, POU6F2, PPFIA1, PPFIBP1, PPIAL4A, PPIAL4C, PPIAL4D, PPIAL4E, PPIAL4F, PPIAL4G, PPM1E, PPM1J, PPP1R16B, PPP2R2B, PPP2R5C, PRDM6, PREX1, PRKAA2, PRKAB2, PRKAR1B, PRKAR2B, PRKCB, PRKG1, PRMT6, PROK1, PRPF38B, PRR15L, PSMA5, PSMG3, PSPC1, PSRC1, PTBP2, PTGFRN, PTH2R, PTHLH, PTPN22, PTPRK, PTPRN2, PYGO1, PYY, RAB5IF, RAC1, RADIL, RAP1A, RASA3, RASGRF1, RAX, RBAK, RBM15, RBM24, RBM48, RBM8A, REG4, RER1, RERGL, RETREG1, RGMA, RGS20, RGS7BP, RHOC, RNF111, RNF115, RNF216, RNPC3, ROCK2, RORA, RPAP2, RPH3A, RPL5, RSBN1, RSPH10B, RSPH10B2, RSPO1, RSPO3, RSPO4, RUMY2, RUMY4, RWDD3, RWDD4, S1PR1, S1PR2, SAFB, SASS6, SCGB3A2, SCUBE1, SCUBE2, SDC2, SDK1, SEC22B, SEC61G, SHD, SIKE1, SLC16A1, SLC16A12, SLC16A4, SLC22A15, SLC24A3, SLC25A24, SLC25A4, SLC29A4, SLC30A2, SLC30A7, SLC35A3, SLC35F1, SLC35F3, SLC44A3, SLC6A17, SLC6A19, SLC8A3, SLIT3, SLITRK3, SMO, SNX25, SNX7, SORCS2, SORT1, SOX5, SP2, SPAG17, SPARCL1, SPATA13, SPMIP7, SPTLC2, SRGAP1, SRRM4, SSH2, ST7L, ST8SIA2, STARD3, STOX2, STRBP, STX1B, STXBP3, SUN1, SUPT3H, SV2C, SYCP1, SYNE1, SYPL2, SYT2, SYT3, SYT6, TACC2, TAF13, TAF4B, TAFA3, TBX1, TBX15, TBX2, TCF12, TCF4, TECTA, TENT5C, TFEB, TGM3, THRA, THY1, TLCD4, TLCD4-RWDD3, TLX2, TMC8, TMED5, TMEM167B, TMEM184A, TMEM233, TMEM50B, TMPO, TNRC18, TOX2, TPPP, TPRG1, TPT1, TPTE2, TRAPPC11, TRIM17, TRIM33, TRIM40, TRIM45, TRIM49C, TRIM71, TRIM9, TRIP13, TRPS1, TSHB, TSPAN2, TTBK1, TTF2, TTN, TTYH3, TUB, TUBA3C, TUBB6, TXNIP, UBE2U, UBL4B, UFSP2, UNC80, UNCX, USP42, VANGL1, VASH2, VAT1L, VAV3, VAX2, VCAM1, VDAC2, VENTX, VGLL3, VGLL4, VIPR2, VTCN1, WARS1, WARS2, WDR3, WDR47, WDR77, WIPF1, WIPF2, WIPI2, WNT2B, WNT9B, WTIP, WWC2, WWOX, XIRP1, ZDHHC20, ZDHHC22, ZEB1, ZFAND2A, ZMYM2, ZMYM5, ZNF350, ZNF365, ZNF484, ZNF503, ZNF638, ZNF697, ZNF790, ZNF814
Column: DataSheet_6.xlsx-Table14_surv_cluster3-candidate_genes
Caption: Click here for additional data file

Genes (296): ACACA, ACLY, ACOT7, ADCY7, AK2, ALPK2, ANAPC5, ANK1, ANKRD11, ANKRD29, ANXA4, AP3B1, ARHGAP21, ARHGAP28, ARHGAP35, ARHGAP39, ARHGAP5, ARHGEF3, ARMH3, ASAH1, ASAP1, ATP11A, ATP1A1, ATP2B4, ATP8B2, ATXN7, BAZ2B, BMX, BRPF3, BZW2, C19orf12, CACNB1, CAMLG, CBL, CCDC18, CCDC6, CCDC91, CCKAR, CCND3, CDK12, CDKN2A, CEP112, CHLSN, CHRDL2, CLCN5, CLDN10, CLIC4, CLIP4, CLK2, CMTM3, CMTM4, CNOT1, CNTNAP2, COL2A1, COMMD1, CRAT, CRKL, CTCF, CTNND2, CYP27A1, DAXX, DBP, DBX2, DLG1, DNAJC11, DNAJC3, DNM2, DNM3, DOCK9, DR1, DUS3L, EDEM2, EHBP1, EIF2B2, ELP1, EPB41L4B, ERGIC2, ESCO1, ETNK1, FAM120A, FAM169A, FBXW4, FCSK, FGFR2, FKBP11, FKTN, FLYWCH2, FOXO1, GAD2, GALE, GAP43, GATA4, GDE1, GDI2, GHR, GLE1, GMCL1, GPHN, GREB1L, GSDME, GTF2E2, GUCY1A2, HDAC7, HERC4, HEXB, HNRNPA2B1, HOOK2, HOOK3, HPS4, HS6ST3, HSD11B2, IAPP, IGSF3, IKZF3, IL10RB, IL18R1, IL2RA, IMMP2L, INTS4, IP6K1, IP6K2, IQGAP1, ITGB5, ITPR2, KCNK2, KCTD20, KDM2A, KIF6, KIFAP3, KRT19, LAMA3, LHFPL3, LMTK3, LONP1, LYZ, MACROH2A2, MAP2K5, MBNL2, ME1, MECR, MGAT4A, MIB1, MMP15, MMP20, MPPED2, MRPS35, MRPS9, MRTFA, MSRB2, MTUS1, MUSK, NAGS, NARS2, NCK2, NEDD4L, NET1, NFAT5, NKD1, NLGN1, NPAS3, NPHP4, NRG1, NTNG1, NUDT17, NUP153, NUP42, OLFM2, OSBPL1A, OSR2, PAGE1, PALS1, PAX3, PDPR, PEBP4, PELI1, PEX14, PGAP3, PGM2L1, PITHD1, PLB1, PLEKHF1, PLEKHH1, PMF1, PMPCB, POLR3C, PPP1CB, PPP1R12B, PREX1, PRKAG1, PRKCA, PRKCB, PRRX2, PSENEN, PSMD1, PSMD3, PTPRN2, PYY, RAB1A, RAB40B, RAD17, RAD51B, RARA, RASGRF1, RAVER1, RBM6, RECQL5, RHOA, RIMS2, RNF123, RNF216, ROCK1, RPL19, RPS6KA3, RPS6KB1, RSF1, RTN3, RUFY2, SAE1, SCAP, SCYL3, SEL1L3, SEMA4B, SETD2, SFSWAP, SFTPD, SH3PXD2A, SIAE, SLC15A1, SLC22A9, SLC25A17, SLC35F1, SLC44A2, SLC6A4, SLITRK5, SMAD3, SMAD6, SMARCB1, SMG5, SNAP91, SNRNP40, SOBP, SPECC1L, SPOCD1, SPTAN1, SRPK1, SRSF4, SSH2, STK24, STK38L, STK39, STRN4, SYNC, SYT12, TACC2, TADA2A, TBX4, TC2N, TCF3, THRA, TMEM123, TMEM182, TMEM40, TNPO2, TNRC18, TONSL, TOP2A, TPX2, TRAIP, TRERF1, TRIM35, TRIM4, TRIP11, TSLIG1, TTLL5, TUBAL3, UBE2S, ULK1, ULK4, UNC13D, UPF2, USP6NL, VGLL4, VPS13B, VPS54, WDFY2, WIPF2, WWOX, WWP2, XKR6, YEATS4, ZCWPW1, ZFAND2B, ZNF148, ZNF385D, ZNF507, ZNF681
Column: DataSheet_6.xlsx-Table14_surv_cluster4-candidate_genes
Caption: Click here for additional data file

Genes (465): ABCC3, ABR, ACACA, ACVR1B, ADNP, AEBP2, AFMID, AGPAT3, AHCYL1, AK2, AKAP13, ANAPC5, ANKIB1, ANKRD11, ANKRD12, ANKRD52, ANKS3, AOPEP, AP2A2, AP3B1, APAF1, ARHGAP21, ARHGAP39, ARHGAP5, ARHGEF3, ARID1A, ASAP1, ASXL1, ATP11A, ATP1A1, ATP2B4, ATR, ATXN7, BACE2, BAD, BAZ2A, BAZ2B, BCAS3, BOP1, BRAF, BRD4, BZW2, C2CD5, C9orf85, CAB39, CACNA1C, CACNB1, CALR3, CASP8, CASZ1, CBL, CCAR1, CCDC91, CCNB2, CCND3, CCSER1, CD2AP, CDC27, CDC6, CDK17, CDK5RAP3, CDK6, CDK8, CDKN2A, CERS6, CHAMP1, CHKA, CHMP1A, CIAO2A, CLCN3, CLCN5, CLIC4, CLK2, CLPTM1, CMTM4, CNOT1, CNOT2, COP1, CORO1B, CPSF1, CRADD, CRB3, CRKL, CSMD2, CSNK1A1, CTCF, CTNNA1, CTPS1, DCTN1, DDX17, DDX52, DEAF1, DENND1B, DEPDC1B, DGCR2, DGKD, DHX58, DLG1, DNAH1, DNAJC14, DNAJC3, DNAJC8, DNM2, DR1, DSTYK, DUS1L, DZIP1L, EDEM2, EDF1, EEF2, EFEMP2, EHBP1, EIF4G3, ELF1, ELF3, ELP1, ELP2, EMSY, ENO1, EP300, EPB41L1, EPHA2, EPS8, ESCO1, ETNK1, EVA1C, FAM120A, FAM193A, FANCD2, FAR2, FAT1, FBXL20, FBXW4, FCSK, FGD4, FGFR2, FKBP11, FKTN, FLNA, FLNB, FOXJ3, FOXK2, FOXO1, FOXRED2, FRMD8, FUT9, GALE, GAS7, GATA4, GDE1, GDI2, GIGYF2, GMCL1, GNA13, GPATCH1, GPRC5A, GRB7, GRK6, GSE1, GTPBP2, GUCY2C, H2BC5, HAPSTR1, HBP1, HDAC7, HECTD4, HERC1, HERC4, HEXB, HIF1A, HKDC1, HNRNPA2B1, HNRNPH3, HOOK3, HSD17B4, HSPG2, IFT80, IL1RAP, ILF3, IMMP2L, INSR, INTS4, IP6K1, IP6K2, IPPK, IQGAP1, ITGA6, ITGB5, ITPR2, ITPR3, JADE1, KCMF1, KCTD10, KCTD20, KDM1A, KDM2A, KDM5A, KIAA0232, KIF21A, KIF26A, KLHL26, KMT2E, KRT19, LAMA3, LAPTM4A, LARP1B, LIPF, LMTK3, LONP1, LRBA, LUC7L3, LUZP1, MACF1, MAP4, MAP4K4, MBNL2, ME1, MECOM, MED1, MED15, MET, MFHAS1, MGAT4A, MIB1, MINK1, MMP15, MRPL32, MRPS35, MRTFA, MSH2, MTHFS, MTUS1, MUC13, MYEOV, MYL6, MYRF, NADK, NAGS, NAP1L4, NBEAL2, NCK2, NCOA6, NCOR2, NEDD4L, NET1, NFE2L2, NFIX, NFYA, NIPAL2, NKD1, NOL10, NPHP4, NPSR1, NT5DC3, NUDT17, NUMB, NUP153, NUP42, NXT2, OLFM2, OSBPL5, OTX1, PACS1, PACSIN2, PADI2, PAK1, PARD3, PARD3B, PCGF3, PDCD2L, PDE4D, PGAP3, PGM2L1, PHAF1, PILRB, PITPNA, PLCG1, PLEK2, PLEKHA5, PLEKHF1, PLEKHH1, PLGRKT, PLXNA3, PMF1, PMPCB, PNPLA2, PPARGC1B, PPFIA1, PPFIBP1, PPM1B, PPP1CB, PPP2R5C, PPP3CC, PPP6R3, PRKCA, PRKD2, PRPF6, PRR15L, PSMD1, PTGES2, PTPA, PTPN1, PTPN12, PTPRH, PTPRK, PTPRN2, PTPRZ1, PXN, RAB1A, RAD51B, RALY, RAP1A, RAP1B, RAPGEF1, RAVER1, RBM6, RECQL5, RER1, RERE, RESF1, RETREG1, RHPN2, RNF19A, ROCK1, ROCK2, RPL19, RPL8, RPP14, RPS6KA3, RPS6KB1, RRBP1, RTN3, SAE1, SAFB2, SCYL3, SDC1, SDC4, SEC63, SEL1L3, SEMA3B, SEMA4B, SETD2, SGPL1, SH3PXD2A, SIPA1L3, SKP1, SLC12A2, SLC35D4, SLC38A10, SLC4A4, SLC5A1, SLC68A1, SLC9A8, SMAD3, SMARCA4, SMG5, SMURF1, SNRNP40, SNX9, SON, SOX6, SPECC1L, SPTAN1, SPTBN1, SPTLC2, SRGAP1, SRPK1, SRSF4, SSH2, SSR2, STARD3, STAU1, STK24, STK38L, STN1, STRBP, STRN4, SULF2, TACC2, TADA2A, TAF3, TAF6L, TASOR2, TBC1D8, TBL1XR1, TBXAS1, TC2N, TCF3, TEAD2, TEAD4, TEX2, TFEB, TFF1, THRA, TIRAP, TMEM123, TMEM132B, TMEM179B, TMEM182, TMEM50B, TMEM59, TMEM94, TMPO, TMPRSS2, TNPO2, TNRC18, TOMM20, TPD52, TPPP, TPT1, TPX2, TRAF3, TRAPPC9, TRIM35, TRIM37, TRIM4, TRIP13, TRMU, TRRAP, TSLIG1, TSPAN14, TTC39C, TTLL5, TUBB6, UBE2R2, UBE3B, UCK2, ULK1, URI1, URM1, USP34, USP43, USP54, USP6NL, UVRAG, VGLL4, VIM, VMP1, VPS13B, VPS13C, VPS13D, VPS54, VPS8, VSIG1, WARS1, WASHC4, WDFY2, WDR20, WDR45B, WIPF2, WWOX, WWP2, XKR6, YEATS4, ZBTB2, ZC3H3, ZC3H7A, ZDHHC20, ZFAND2B, ZFP64, ZMYND11, ZNF507, ZNF585B, ZNF638, ZNF681
Column: DataSheet_5.xlsx-Table5-Gene_A
Caption: Based on the fusion genes found in the GC samples ( **Supplementary DataSheet 5**)  Click here for additional data file

Genes (470): AAMDC, ABAT, ABCB11, ABCC3, ABCD3, ABCG1, ABCG8, ACAN, ACLY, ACO1, ACOT7, ACSF2, ADAMTS14, ADCY7, ADGRB1, ADGRL1, ADIPOR2, AKAP12, AKT2, ALPK2, ANKIB1, ANKRD29, ANKRD33B, ANKRD46, ANO1, ANTXR1, ANXA4, AP3M1, AP4M1, ARHGAP28, ARHGAP35, ARHGAP39, ARMH3, ART4, ASAH1, ASAP2, ASPHD1, ASPSCR1, ATG4D, ATP2A3, ATP5F1C, ATP5MJ, ATP6AP1, ATP6V1G3, ATXN10, BMX, BORCS5, BRPF3, BTF3, C19orf12, C6orf132, C9orf57, CACNA1A, CACNA1C, CACNA1D, CACNA1G, CACNB1, CAMLG, CARD19, CARM1, CARS1, CAV1, CBLC, CBX1, CCDC18, CCDC6, CCDC91, CCKAR, CCNA2, CCNB3, CCND3, CCT4, CD82, CDH13, CDK12, CDK14, CEP112, CFAP54, CFLAR, CHLSN, CHMP4B, CHRDL2, CIB2, CIZ1, CLCN3, CLDN10, CLEC2A, CMPK1, CMTM3, CNBD2, COG4, COL17A1, COL2A1, COL4A2, COL4A5, COLQ, COMMD1, COQ5, CPSF1, CRACDL, CRAT, CRTC3, CSAD, CSE1L, CSNK1G1, CTNND2, CYP27A1, DAND5, DAPK2, DAXX, DBN1, DBP, DCLK1, DDX21, DDX27, DENND1A, DEXI, DIAPH3, DLGAP1, DNAH14, DNAH17, DNAH6, DNAJC11, DOCK4, DOCK9, DPP7, DRC11, DRC7, DUS3L, DYNC1H1, EHBP1, EIF2AK2, EIF2B2, EIF3B, EIF3G, EIF4G3, EPB41L1, EPB41L4B, EPCAM, EPHB2, EPHB3, EPS15L1, EPS8L2, ERCC8, ERGIC2, ETFRF1, EXD3, EYA2, FAM169A, FAM32A, FANCA, FAR1, FBXO21, FBXO42, FCGRT, FKBP10, FLACC1, FLNB, FLYWCH2, FOXJ3, FOXN3, FOXO1, FOXRED1, FPGS, FYB2, GAP43, GARIN3, GATB, GBF1, GGT7, GLE1, GLIS3, GLTP, GLYR1, GNAI3, GNS, GPHN, GRB7, GREB1L, GSDMB, GSDME, GTF2E2, GTF2F2, HAT1, HCAR1, HEATR4, HERC1, HOOK2, HOOK3, HOXC10, HPS4, HS6ST3, HSD11B2, HTT, IAPP, IFIT1, IFNLR1, IFT27, IGSF3, IKZF3, IL10RB, IL17B, IL17RA, IL18R1, IL2RA, ILDR1, IMMP2L, INPP5D, IQSEC1, ITPR2, JUP, KANSL1, KCNG1, KDM2B, KIFAP3, KNTC1, KRT222, KRT27, LARP1B, LGALS1, LHFPL3, LLGL2, LRRC34, LRRC52, LYZ, M1AP, MAP1LC3A, MAP2K5, MAP6, MARK2, MCU, MDFIC, MDN1, MECR, MEGF10, MFN2, MID2, MMP20, MRFAP1, MRGPRE, MROH6, MRPL42, MRPS33, MRPS9, MRTFA, MSRB2, MTMR14, MTOR, MUSK, MYBPHL, MYH1, MYH14, MYRIP, NACA, NARS2, NCMAP, NET1, NFAT5, NFE2, NFIX, NFYC, NINJ2, NME9, NOSIP, NPAS3, NPC1, NPLOC4, NRG1, NT5C3B, NUCKS1, NUP107, ODAD1, OGFOD3, OSBPL1A, OSR2, OVOL2, PAGE1, PALLD, PALS1, PBX1, PCBP2, PCDH15, PCSK5, PDE4A, PDPR, PDXK, PEBP4, PELI1, PEPD, PEX14, PGC, PGPEP1, PHF20, PIDD1, PIEZO1, PITHD1, PIWIL2, PLB1, PLEKHA5, PLEKHF1, PLPP4, PMF1, PMPCA, POLH, POLR3C, PPP1R12B, PPP6R1, PRKAG1, PRKCH, PRR11, PRRX2, PSENEN, PSMD3, PTGIS, PTH2R, PUM2, PYY, QRSL1, R3HDM2, RAB40B, RAB5IF, RAD17, RAD18, RARA, REEP2, RERGL, RETREG1, RETREG3, RFX1, RGS22, RHOA, RHOD, RIMS2, RNF111, RNF123, RNF149, RNF213, RNF216, ROCK1, ROCK2, RPH3A, RPRD1A, RPS6KA1, RSF1, RSPO3, RUFY2, S1PR2, SAFB, SAXO4, SC5D, SCAF1, SCAP, SCARB1, SCGB1A1, SCGB3A2, SEMA4B, SETD4, SFSWAP, SFTPD, SHISA5, SIAE, SLC15A1, SLC22A9, SLC25A1, SLC25A17, SLC25A31, SLC26A5, SLC29A3, SLC38A12, SLC44A2, SLC50A1, SLC6A19, SLC6A4, SLC71A2, SMAD6, SMARCB1, SMARCC2, SNAP91, SOBP, SOX5, SP2, SPAG5, SPARCL1, SPATA13, SPMIP7, SPNS3, SPOCD1, SSBP3, SSH2, STARD3, STAT6, STK39, STN1, SUGCT, SUPT16H, SUPT3H, SUPV3L1, SYF2, SYNC, SYNGAP1, SYT11, SYT12, SYT13, TACC2, TAF4B, TALDO1, TBX4, TCF12, THRA, TLX2, TM9SF4, TMC8, TMEM115, TMEM134, TMEM229B, TMEM259, TMEM40, TNFAIP8, TNFRSF17, TNRC6B, TOM1, TOM1L2, TOMM7, TONSL, TOP2A, TP53BP1, TP53TG5, TPM3, TPRG1, TRAIP, TRERF1, TRIM40, TRIP11, TRMT112, TTLL12, TUBAL3, UBE2S, UBE2U, ULK4, UNC13D, UPF2, UQCRH, UVRAG, VAT1L, VDR, VMP1, WDFY2, WDR20, WDR81, WDR83, WNK2, WWOX, XYLT2, YWHAH, ZC3H15, ZCWPW1, ZDHHC14, ZFAT, ZFYVE28, ZNF148, ZNF16, ZNF280D, ZNF3, ZNF350, ZNF365, ZNF385D, ZNF484, ZNF704, ZNF710, ZSCAN18
Column: DataSheet_5.xlsx-Table5-Gene_B
Caption: Based on the fusion genes found in the GC samples ( **Supplementary DataSheet 5**)  Click here for additional data file

Paper: PMC9315095 (part 2 of 2)
